Paper: PMC13814794
Source: Rummagene, which extracts columns of genes from supplementary tables. Genes are given as human symbols even where the study used another organism, and not in the table's order.

Column: 41388_2026_4044_MOESM4_ESM.xlsx-Annotation-Table_S3_PIM1_interacting_proteins_and_pathway_enrichment_analysis; 41388_2026_4044_MOESM4_ESM.xlsx-Annotation-Unnamed_6
Genes (47): AHNAK ARHGAP25 ASCC3 CCT8 CDC37 COPA DDX42 DHX38 EDC3 EIF4B EIF4G1 EIF4G2 ENOX2 EZR GTF2I HCLS1 HELLS HNRNPA1 HNRNPM HNRNPU HSPA5 IFI16 KHSRP MAP4 MSN NPM1 NUCLEOLIN NUDT21 PAK2 PCBP1 PGAM5 PIM1 PRPF3 PSMC3 PSMC5 PSMC6 RDX RNF121 SF3B1 SNRPD2 SUGP2 TAGLN2 TMPO TRIM28 TXN USP7 XAB2
